Paper: PMC10655385
Gene lists read by software from the paper's tables and supplementary files (Rummagene). Names were converted to human gene symbols, whatever the organism studied; row order is not kept.

Column: 40478_2023_1679_MOESM3_ESM.xlsx-DEG-Supplementary_Table_S2
Caption: (DEGs) in MB-R relative to MB-S cells (445 up- and 517 down-regulated; Additional file **3**)  Additional file 3. Supplementary Table S2
Genes (945): ABCA12, ABCC8, ABHD14A, ABHD17C, ABHD4, ACBD7, ACOT11, ACSL5, ACTA2, ACVR1C, ADAM12, ADAMTS1, ADAMTS15, ADAMTS16, ADAMTS20, ADAMTS9, ADAMTSL3, ADCY2, ADCY8, ADGRG1, ADGRL2, ADGRL3, ADGRV1, ADORA1, AGMO, AHI1, AHR, AIM2, AJAP1, AKAP7, AKR1E2, ALDH1A2, ALDOC, ALPK2, AMBN, AMPD3, AMPH, ANK2, ANKRD18B, ANKRD42, ANO3, ANPEP, ANXA2, ANXA3, AOX1, APBB1IP, APOBEC3G, APOD, ARHGAP18, ARHGAP20, ARHGAP24, ARHGAP42, ARHGAP8, ARHGEF25, ARHGEF3, ARHGEF6, ARID3B, ARL4A, ARL4D, ARL8B, ARMC9, ARMCX2, ARMCX4, ARPC4, ARRDC4, ARSL, ASB4, ASMT, ASNS, ASPRV1, ASS1, ASTN1, ATL1, ATP10A, ATP1A2, ATP1A3, ATP2B4, ATP8A1, ATP8A2, ATRNL1, B3GNT2, B4GALNT3, B4GALT6, BACE2, BAZ2B, BCAR1, BCL11A, BCL6, BHLHE40, BICC1, BMP4, BRINP2, BRINP3, BST1, C11orf87, C21orf91, C3, C6orf120, CA10, CA13, CA14, CAB39, CAB39L, CABYR, CACNA1S, CACNB4, CACNG5, CADM3, CALB1, CAMK2N1, CAMK4, CAMKK1, CAPN6, CARMIL1, CAST, CBR1, CCDC102B, CCDC138, CCDC141, CCDC18, CCDC7, CCDC80, CCKAR, CCL2, CCL5, CCN4, CCND3, CCNJL, CCP110, CD101, CD109, CD36, CD53, CD9, CD96, CDH13, CDH6, CDHR1, CDK14, CDK19, CDKN1A, CDKN2A, CDO1, CDR2, CEBPG, CEMIP, CEMIP2, CEP76, CERKL, CFHR4, CGNL1, CH25H, CHAC1, CHL1, CHN2, CHRDL1, CHRFAM7A, CHRM2, CIMAP3, CLEC2B, CLEC2D, CLU, CLVS1, CMC4, CMTM7, CNN1, CNTF, CNTN1, CNTN6, COL24A1, COLEC12, COPS9, COXFA4L2, CPED1, CPM, CPXM1, CRABP1, CRABP2, CRB1, CREB3L3, CREM, CRIP1, CRMP1, CRYAB, CRYBG1, CSF1, CSMD3, CSTB, CT83, CTAG1B, CTDSPL, CTHRC1, CTSV, CXCL16, CXCR4, CYBRD1, CYP11A1, CYP27A1, CYP2J2, CYP2S1, CYP4F11, CYSTM1, DAZ1, DAZ2, DAZ3, DAZ4, DCAF4L2, DCPH1, DCT, DDC, DDIT3, DDX53, DDX60L, DENND1B, DEPDC4, DGKG, DGKI, DHRS2, DIO2, DKK1, DLG2, DLGAP1, DLK1, DMD, DNAH5, DNAH6, DNAH9, DNAI3, DNAJC12, DOCK5, DPH3, DPP4, DPP6, DPY19L2, DPYSL3, DPYSL5, DRAM1, DRC8, DRD2, DSC2, DSEL, DUSP10, DUSP3, DUSP4, DYRK1B, DYRK3, EDA2R, EDARADD, EDEM1, EDIL3, EDN1, EDN2, EEF1A2, EFCAB13, EFNB2, EGFLAM, ELAPOR2, ELAVL2, ELAVL4, ENC1, ENO3, ENTPD1, EPAS1, EPB41L3, EPHA2, EPHA4, EPHA7, EPS15, ERMAP, ERVV-2, ESRP1, ETS1, ETV5, EXOC6B, EYA1, EYA4, F11R, FABP4, FABP5, FABP6, FAM111B, FAM135B, FAM13C, FAM20C, FAM78B, FAXC, FBLN5, FBXL13, FBXL2, FBXO25, FBXO32, FBXO33, FBXO43, FGD5, FHDC1, FHIP1A, FHL1, FKBP11, FMN2, FNBP1L, FOXP2, FOXR2, FPR1, FREM2, FRMD4A, FUCA1, FZD1, GAB1, GABARAPL1, GABRA5, GABRB2, GALNT1, GALNT14, GALNT7, GAREM1, GAS2, GAS7, GATM, GBA3, GBP1, GBP2, GBX2, GCA, GCH1, GDA, GDF9, GFOD1, GFRA1, GHR, GIGYF2, GJB1, GK5, GKAP1, GLDC, GLMP, GLRA2, GLRB, GLS2, GLYATL2, GNG11, GOLGA8J, GOLGA8K, GOLGA8N, GOLGA8T, GORASP1, GPAT3, GPNMB, GPR155, GPR160, GPR174, GPR3, GPR37L1, GPR83, GPR85, GPR87, GPRASP1, GPRC5A, GPRC5B, GPSM2, GRAMD1B, GREB1L, GRHL1, GRID2, GRIP1, GRK3, GRK4, GRPR, GUCA1B, GUCY1A1, GULP1, GXYLT2, H2BC26, H4C15, HAPLN1, HAS2, HBE1, HDX, HEBP2, HEPACAM, HIVEP1, HKDC1, HLA-A, HLA-B, HLA-C, HLA-DMA, HLA-E, HMSD, HNF4G, HOOK1, HOXA7, HOXC12, HOXC6, HOXD10, HRH2, HS6ST2, HSDL2, HYDIN, ICA1, ID3, IER3, IFI16, IFI44L, IFIT1, IFIT3, IGFBP3, IGFBP5, IGIP, IGSF11, IL13RA1, IL2RG, ING5, INHBA, IPCEF1, IQCN, IQGAP2, IRAK2, ISM1, ITGA2, ITGA3, ITGAV, ITGB3, ITM2C, ITPR1, ITPRIPL1, JAM2, KAT2B, KBTBD8, KCNE4, KCNH5, KCNH6, KCNIP1, KCNJ15, KCNK10, KCNK2, KCNMB3, KCNN2, KCNQ2, KCNQ3, KCNT2, KCTD8, KDM3A, KDM5D, KEL, KHDRBS3, KIAA0825, KIF27, KIF5C, KIT, KIZ, KLRC4, KRABD1, KRABD2, LAMP5, LAMTOR3, LAPTM5, LCP1, LEF1, LEKR1, LEMD1, LGALS1, LGR4, LIFR, LIG4, LIX1, LMBR1L, LMLN, LMO3, LMO4, LNX1, LOX, LOXL1, LPAR1, LPAR3, LPAR4, LPAR6, LPCAT2, LPIN2, LRATD2, LRMDA, LRP12, LRRC15, LRRC37A3, LRRC4B, LRRC69, LRRFIP1, LRRN1, LRTM1, LTBP1, LUM, LUZP2, LYST, MACROH2A2, MAF, MAGEC2, MAGEL2, MAK, MALT1, MANEAL, MANF, MANSC1, MAP3K13, MAPK10, MAPKAPK3, MATN2, MBNL2, MCHR1, MCOLN2, MCOLN3, MCTP1, ME1, ME3, MECOM, MEIS3, MERTK, METRN, MFAP5, MGAT4B, MGP, MGST2, MICU2, MID2, MIMS1, MME, MMP19, MMP9, MNS1, MOG, MRAP2, MRLN, MSC, MSN, MSR1, MSX2, MT3, MTMR7, MTRF1L, MTSS2, MTUS1, MX1, MX2, MYL11, MYL12A, MYL9, MYLK, MYO1D, MYO5C, MYOCD, MYOF, NAP1L3, NAP1L5, NCKAP5, NDRG1, NDUFA10, NEB, NECTIN1, NEDD4L, NEFL, NEFM, NELL2, NETO1, NFIL3, NGFR, NIBAN1, NKIRAS1, NLGN1, NLGN4X, NMU, NNT, NOG, NPAS2, NPAS3, NPFFR2, NQO1, NR2F2, NR4A2, NRG1, NRG4, NRIP3, NRL, NRP2, NRSN1, NSMF, NSUN7, NTF3, NTMT2, NTRK2, NXF2B, NXPH4, OGFRL1, OLIG2, OMG, ONECUT1, OPCML, OPN3, OR51B5, OSBPL10, OSR1, OSTF1, OSTM1, P2RY1, P3H2, PADI2, PAEP, PAG1, PAGE2B, PAGR1, PALMD, PAPPA, PARP3, PARP9, PASD1, PCDH11X, PCDH11Y, PCDH15, PCDH9, PCDHB10, PCDHB13, PCDHB5, PCDHB6, PCLO, PCNX2, PCOLCE, PCSK5, PDE3B, PDE4B, PDE6A, PDE6C, PDE8B, PDGFC, PDGFRA, PDLIM5, PDPN, PELI1, PER2, PHACTR2, PHKG2, PHLDA2, PHLPP2, PHYHIPL, PI4K2B, PIEZO2, PIK3C2B, PIK3C2G, PIP5K1B, PIPOX, PIR, PKIB, PLA2G12A, PLA2G2A, PLAAT1, PLAC8, PLBD1, PLCB1, PLCG2, PLD5, PLEK2, PLEKHA5, PLEKHG1, PLEKHG4B, PLPP1, PLPP2, PLPP3, PLPP4, PLPPR1, PLXDC2, PLXNA2, PLXNA4, PLXNC1, PLXND1, PM20D2, PMCH, POU3F4, PPARGC1A, PPP1R14C, PPP1R37, PPP1R9A, PPP2R3B, PPP4R1, PREX2, PRG3, PRKAA2, PRKCB, PRKCD, PRKCQ, PRKD3, PRMT9, PROCR, PROM1, PROX1, PRRG1, PRRX1, PRTG, PSD3, PSMD1, PSTPIP2, PTGER2, PTGFR, PTK2, PTN, PTPN3, PTPRM, PTPRZ1, PYGL, PYROXD1, QPRT, RAB30, RAB31, RAB38, RAB3IP, RADX, RALGAPA2, RAP2A, RAPSN, RASA1, RASGRF2, RASSF2, RBFOX3, RBKS, RBM24, RBM43, RBMS1, REEP1, RETREG1, RFTN2, RGS2, RHBDD1, RHEBL1, RHOB, RHOU, RIC3, RIT2, RNF150, RNFT1, ROCK1, ROR1, RPE65, RPS6KA6, RRM2B, RTKN2, RUNDC3B, RUNX1T1, RXFP1, S100A1, S100A10, S100A11, S100A13, SAG, SAMD12, SAMD9, SAMD9L, SARM1, SBSPON, SC5D, SCN8A, SCN9A, SCRN1, SDC2, SEC13, SEC24D, SECISBP2L, SEMA3C, SEMA5A, SEMA6A, SEPTIN2, SERTAD4, SESN1, SFT2D1, SGCD, SGMS2, SH3BP4, SH3GL2, SHC4, SHISA6, SIAH1, SKIL, SKOR2, SLC10A7, SLC18A1, SLC19A3, SLC1A1, SLC1A4, SLC20A1, SLC24A4, SLC25A20, SLC27A2, SLC2A12, SLC30A10, SLC35D1, SLC35D2, SLC35D4, SLC35F1, SLC35F4, SLC38A4, SLC38A5, SLC6A6, SLC6A8, SLC6A9, SLC7A8, SLC7A9, SLCO1B3, SLCO2A1, SLCO4C1, SLFN11, SLIT1, SLITRK4, SLITRK5, SLITRK6, SMAD6, SMIM18, SMYD1, SNRK, SNTB1, SNX10, SNX30, SOCS2, SORCS1, SORCS2, SORL1, SOX11, SP110, SPAG16, SPARCL1, SPATA18, SPECC1, SPIRE1, SPRY1, SPX, SRGAP3, SRGN, SRPX2, ST6GAL2, ST8SIA4, STAC3, STAMBPL1, STON2, STS, STXBP1, STXBP5, SULF1, SULT1A1, SUN3, SUSD4, SV2C, SYT1, SYT11, SYT4, TAGLN, TAGLN2, TAGLN3, TAP1, TAP2, TARS3, TBC1D24, TBX1, TCEA3, TCF24, TCP11L2, TDRD7, TENM3, TGFB2, TGIF2LX, THAP2, THAP4, THBS1, THBS2, THEM4, TIGAR, TIMELESS, TIMP3, TINAGL1, TLCD3A, TLCD3B, TLR6, TM4SF18, TMCC3, TMEM150C, TMEM200A, TMEM229B, TMEM237, TMEM269, TMEM62, TMEM64, TMEM87B, TMOD1, TNFAIP6, TNFRSF19, TNFRSF21, TNIK, TP53INP1, TPM1, TRAPPC8, TRIM38, TRIM59, TRIP12, TRPA1, TRPC4, TRPM3, TSACC, TTC12, TTF2, TTN, TWSG1, UACA, UAP1L1, UBA7, UBE2F, UGT1A1, UGT8, UNC5D, USP14, USP40, USP44, VAPA, VASH2, VCX3A, VIPR1, VSTM4, WFDC6, WNT2B, WNT5A, XAGE1B, ZBTB20, ZC3H8, ZDBF2, ZDHHC23, ZFP14, ZFPM2, ZMAT4, ZNF185, ZNF200, ZNF239, ZNF345, ZNF415, ZNF429, ZNF433, ZNF442, ZNF486, ZNF536, ZNF676, ZNF704, ZNF732, ZNF844, ZSCAN16, ZSWIM5, ZYG11A

Column: 40478_2023_1679_MOESM2_ESM.xlsx-DEPs-Supplementary_Table_S1
Caption: subset of the proteins in common among all the cell models considered (Additional file **2**)  Additional file 2. Supplementary Table S1
Genes (268): ACOT7, ACSL3, ACTG1, ACTR3, ADD1, AHCY, AKR1A1, AKR1B1, ALDOA, ALYREF, AP2B1, APEX1, ARF1, ARHGDIA, ARHGEF2, ATIC, ATP6V1E1, ATXN10, BAX, BID, BPNT1, C12orf57, CALR, CAP1, CAPZA1, CCDC124, CCT2, CCT4, CCT5, CCT6A, CCT7, CCT8, CDK1, CFL1, CIAPIN1, CLTC, CNDP2, COPA, COPB1, COPB2, COX17, CPSF6, CS, CSDE1, CUL1, DBN1, DDX17, DPP3, DYNC1H1, EDC4, EEF1D, EEF1G, EEF2, EIF1AX, EIF2B1, EIF2B4, EIF3H, EIF4A1, EIF4EBP2, EIF4H, ENO1, ESD, ETF1, FH, FLNB, FSCN1, GANAB, GAPDH, GART, GFPT1, GLO1, GLOD4, GMPS, GPI, GPS1, GSTP1, HAT1, HNRNPA1, HNRNPA2B1, HNRNPD, HNRNPF, HNRNPK, HNRNPM, HNRNPU, HNRNPUL1, HSD17B10, HSP90AA1, HSP90AB1, HSP90B1, HSPA5, HSPA6, HSPA8, HSPA9, HSPB1, HSPD1, HSPE1, HUWE1, IDH1, IDH2, ILF3, IMPDH1, IMPDH2, IPO9, KHSRP, KPNA6, KPNB1, LDHA, LDHB, LSM2, LUC7L2, MAP4, MAPK1IP1L, MARCKS, MDH1, MDH2, MIF, MYDGF, MYH9, NAP1L4, NAPA, NCAPG, NME2, NONO, NPM1, NUCKS1, NUCLEOLIN, NUDCD2, OTUB1, P4HA1, P4HB, PA2G4, PAICS, PAIP1, PARP1, PCBP1, PCBP2, PCNP, PDAP1, PDIA3, PDIA4, PDIA6, PFDN2, PFKP, PFN1, PGAM1, PGK1, PGM1, PKM, PPIA, PPIB, PPP2R2A, PPP5C, PRDX3, PRKDC, PRMT1, PSMA1, PSMB5, PSMB6, PSMC4, PSMD14, PSMD4, PSME3, PTMA, PUS7, RANBP3, RBM8A, RCN2, RNH1, RPA2, RPL10, RPL10A, RPL11, RPL12, RPL13, RPL13A, RPL15, RPL18, RPL19, RPL21, RPL23, RPL23A, RPL28, RPL29, RPL3, RPL30, RPL32, RPL35, RPL4, RPL5, RPL7, RPL7A, RPL8, RPL9, RPLP1, RPLP2, RPS11, RPS12, RPS14, RPS15, RPS17, RPS18, RPS19, RPS2, RPS21, RPS27A, RPS3, RPS3A, RPS4X, RPS5, RPS7, RPS8, RPS9, RPSA, RRM1, RTN4, SART3, SCP2, SEC13, SEC23A, SEC24C, SERBP1, SF1, SF3B4, SFN, SHMT2, SMC4, SND1, SNRPD2, SNRPF, SNX2, SOD1, SPTAN1, SPTBN1, SRI, SRP14, SRRM2, SRSF11, SRSF2, STIP1, STRAP, TBCA, TCP1, THOP1, TKT, TMED9, TMPO, TNPO1, TPI1, TUBB, TUFM, TXNDC5, TXNL1, TYMS, UBA1, UBE2C, UBE2T, UCHL1, UGGT1, USO1, USP14, VCP, VPS35, XPO7, XRCC5, XRCC6, YTHDF2, YWHAB, YWHAG

Column: 40478_2023_1679_MOESM2_ESM.xlsx-Clustered_DEPs-Supplementary_Table_S1
Caption: subset of the proteins in common among all the cell models considered (Additional file **2**)  Additional file 2. Supplementary Table S1
Genes (85): ACOT7, ACTG1, AHCY, AKR1A1, AKR1B1, ALDOA, APEX1, ARHGDIA, ATIC, ATP6V1E1, BAX, BID, CALR, CFL1, CNDP2, COX17, CS, ENO1, ESD, FH, GAPDH, GFPT1, GLO1, GLOD4, GPI, GSTP1, HAT1, HSP90AA1, HSP90AB1, HSP90B1, HSPA5, HSPA6, HSPA8, HSPA9, HSPD1, HSPE1, IDH1, IDH2, IMPDH2, LDHA, LDHB, MDH1, MDH2, MIF, MYH9, NCAPG, NME2, NONO, NPM1, NUCLEOLIN, NUDCD2, P4HA1, P4HB, PAICS, PARP1, PDIA3, PDIA4, PDIA6, PFKP, PGAM1, PGK1, PGM1, PKM, PPIA, PPIB, PPP2R2A, PRDX3, RRM1, SFN, SHMT2, SMC4, SOD1, STIP1, TCP1, TKT, TMPO, TPI1, TUBB, TUFM, TYMS, UGGT1, XRCC5, XRCC6, YWHAB, YWHAG

Column: 40478_2023_1679_MOESM2_ESM.xlsx-Clustered_DEPs-Unnamed_1
Caption: subset of the proteins in common among all the cell models considered (Additional file **2**)  Additional file 2. Supplementary Table S1
Genes (85): AP2B1, CCDC124, CCT4, CCT6A, CCT7, CCT8, CDK1, CUL1, EEF1D, EEF1G, EEF2, EIF1AX, EIF3H, EIF4A1, EIF4EBP2, ETF1, GMPS, GPS1, HNRNPD, HSPB1, HUWE1, KPNA6, OTUB1, PA2G4, PRKDC, PSMA1, PSMB5, PSMB6, PSMC4, PSMD14, PSMD4, PSME3, RPA2, RPL10, RPL10A, RPL11, RPL12, RPL13, RPL13A, RPL15, RPL18, RPL19, RPL21, RPL23, RPL23A, RPL28, RPL29, RPL3, RPL30, RPL32, RPL35, RPL4, RPL5, RPL7, RPL7A, RPL8, RPL9, RPLP1, RPLP2, RPS11, RPS12, RPS14, RPS15, RPS17, RPS18, RPS19, RPS2, RPS21, RPS27A, RPS3, RPS3A, RPS4X, RPS5, RPS7, RPS8, RPS9, RPSA, SERBP1, SRP14, UBA1, UBE2C, UBE2T, UCHL1, USP14, VCP

Column: 40478_2023_1679_MOESM2_ESM.xlsx-Clustered_DEPs-Unnamed_2
Caption: subset of the proteins in common among all the cell models considered (Additional file **2**)  Additional file 2. Supplementary Table S1
Genes (49): ALYREF, ATXN10, CCT2, CCT5, CPSF6, CSDE1, DDX17, DYNC1H1, EDC4, EIF2B1, EIF2B4, EIF4H, HNRNPA1, HNRNPA2B1, HNRNPF, HNRNPK, HNRNPM, HNRNPU, HNRNPUL1, ILF3, IMPDH1, KHSRP, KPNB1, LSM2, LUC7L2, PAIP1, PCBP1, PCBP2, PCNP, PFDN2, PPP5C, PRMT1, PUS7, RANBP3, RBM8A, RNH1, SART3, SEC13, SF1, SF3B4, SND1, SNRPD2, SNRPF, SRRM2, SRSF11, SRSF2, STRAP, TNPO1, YTHDF2

Column: 40478_2023_1679_MOESM2_ESM.xlsx-Clustered_DEPs-Unnamed_3
Caption: subset of the proteins in common among all the cell models considered (Additional file **2**)  Additional file 2. Supplementary Table S1
Genes (39): ACTR3, ADD1, ARF1, CAP1, CAPZA1, CLTC, COPA, COPB1, COPB2, DBN1, DPP3, FLNB, FSCN1, GANAB, GART, HSD17B10, IPO9, MAP4, MARCKS, MYDGF, NAP1L4, NAPA, PDAP1, PFN1, PTMA, SCP2, SEC23A, SEC24C, SNX2, SPTAN1, SPTBN1, TBCA, THOP1, TMED9, TXNDC5, TXNL1, USO1, VPS35, XPO7
